Paper: PMC6101138
Gene lists read by software from the paper's tables and supplementary files (Rummagene). Names were converted to human gene symbols, whatever the organism studied; row order is not kept.

Column: oncotarget-09-31502-s002.xlsx-Suppl_table_1-Unnamed_1
Caption: THBS2 was associated with both collagen genes and ADAM genes (cBioportal; Supplementary Figure 3B; **Supplementary Table 1**)
Genes (88): TPST1 HTRA1 PDGFRB FBN1 SGCA COL6A2 GREM1 COL5A2 PPP1R3C VCAN GUCY1A1 COL11A1 SFRP2 CTSK LAMC1 CAP2 ACTG2 MYL9 NEXN CALD1 MMP1 LUM MLLT11 ITGBL1 BASP1 SV2B COX7A1 DCN MAP1B SNAI1 COL8A1 TPM2 TMPRSS2 MFAP5 SPARCL1 THBS4 AKAP12 ITGA11 LAYN COMP CTHRC1 C1R C1S COL10A1 COL3A1 ITGA7 CRYAB FSTL1 NRP1 IGFBP7 SPOCK1 MAP2K1 MGP GLIPR1 SPEG INHBA GNG11 TAGLN THBS2 EFS MGST1 MPDZ TMED9 NDUFB5 GFPT2 F13A1 COL6A1 SCHIP1 SNAI2 LGALS1 TJP2 ACTA2 COL8A2 COL1A2 HSPB2 FZD7 CDH11 TRO SGCD SLIT2 EFEMP1 GAS1 MYLK SFRP4 RAB34 PMP22 ATP5PF FAP
